Gene lists read by software from the paper's tables and supplementary files (Rummagene). Names were converted to human gene symbols, whatever the organism studied; row order is not kept.

Genes (12): ACVR2A DPYSL2 ESR1 GLYATL1 GSN MUCL1 PCDHGB7 RANBP3L SERPINE2 SFXN2 TSHZ2 WDFY1
Column: biomedicines-11-00200.nxml--Gene; biomedicines-11-00200.nxml--Gene_ID
Caption: regarding the significance of the DEGs in tumorigenesis and cancer progression is presented in **Table 3**  The implication of the differentially expressed genes by young age ER-positive breast cancer in tumorigenesis and cancer progressionDPYSL2MUCL1SFXN2GSNRANBP3LESR1ACVR2AGLYATL1TSHZ2SERPINE2WDFY1PCDHGB7

Paper: PMC9855392
